Source: Rummagene, which extracts columns of genes from supplementary tables. Genes are given as human symbols even where the study used another organism, and not in the table's order.

Genes (2111): CD93, CCR5, SIGIRR, GNAQ, HERC3, ATF6, NCBP2, SKAP2, NCOA4, VAMP5, P2RX1, UQCRC2, HLA-DQA1, REL, PPTC7, CHMP2A, LPP, CXCL5, LHFPL2, REX1BD, B3GAT3, LAMTOR2, ZCRB1, RIT1, OTUB1, SND1, TICAM1, CEBPA, LTBR, RAB34, PAK2, PIK3CB, HNRNPAB, STK40, PFDN1, BAG1, IFITM3, IFNGR1, AGPAT3, PLEKHB2, EEF1G, SUCLG2, PSMD1, CDK2AP1, STXBP3, TMEM138, WDR1, MFAP1, CNOT9, CLK3, LRRC59, MAD1L1, ICAM1, ACTN1, EIF4H, LAIR1, RNF141, RPS11, HM13, RPS18, RTF2, SLC30A7, MT-ND1, RHEB, EBNA1BP2, PSMD4, VDAC1, RPL23A, ZNG1A, JAML, IDH3G, SLC7A5, NME3, H2AZ2, PAFAH1B2, SMAP2, DCK, ENG, DNAJB9, UBE2E2, MT-ND4, EXOSC4, EEF1A1, TRIM8, COX8A, OAS1, CLIC1, B3GNT5, RGS12, DICER1, SUMO3, PEA15, MAP2K1, FCGR1A, MTSS1, LTAP1, SNF8, ZNFX1, TACC1, ITGAV, BST2, CD300LF, RPL10, ITGB8, NAP1L1, SLC35A5, BOD1L1, SLC43A3, PES1, RPS4Y1, FDX1, SMAD3, IGBP1, MCRIP2, APOL3, DNAAF1, UCP2, PSMC6, HK2, PLSCR1, PAFAH1B1, B4GALT3, KDM2B, MARCKSL1, HCCS, KATNBL1, CD69, SRSF7, S100A10, WTAP, TPRA1, ARFGAP3, PSMA5, METTL9, MED11, NDUFA13, IL36G, CAMKK2, FBP1, XRN1, NABP1, PNPT1, HERPUD1, SOCS3, NACA, CDCA4, MRPL57, APOBEC3A, CHID1, GSR, MARK2, CCL5, PTPN6, SRSF2, ACTR10, SPRING1, SDHC, CD33, HCAR3, CYBB, CPM, ZNF706, SRGAP2, BLOC1S1, ADAP2, LAMTOR3, ZPR1, CHST2, BAK1, GPR84, GMPR2, CHCHD1, RAB1B, RNASEH2B, SLC7A7, SFR1, CHMP4B, PSEN1, OPA3, CEBPB, TOR3A, MR1, FCGR3A, KLC1, NDST2, IRF7, C2orf68, ITPRIPL2, CIMAP1B, SLC25A3, ITPR2, ALG2, FRMD4B, CCL3L1, PSMB1, CD99, SAMD9, SNX9, LRRFIP1, DMXL2, DESI2, ARHGDIA, MRPS15, CMTM3, CD63, CST3, POLR2L, GJB2, IGSF6, ASAH1, CYRIB, ALOX5, PARVG, AMPD3, ORAI3, RCC2, RPL27, DYNC1I2, CCZ1, CXCL1, HBP1, VAMP2, LILRB4, RPS27A, ATP6V1C1, ASCC3, TPMT, ATP5F1C, PPCDC, TMEM165, MYLIP, MANBAL, HAGH, RPL37, BACC1, MRPL14, MT2A, NAPRT, KHDRBS1, ARPC5, SLC6A6, TXLNA, BCL2A1, SLC39A1, REEP5, PLEKHO1, WDR33, MICOS10, FOXO3, SULF2, DOCK5, FCAR, POLR2J, MAFF, GTF3C6, JAK1, CREBRF, HCFC1R1, RFX5, MTMR14, CLPP, GLUL, TMEM106A, CYTH2, C5AR1, RACK1, SPHK1, TRAPPC6B, HIKESHI, EPSTI1, TIAM1, BTF3L4, NUBP1, ADIPOR2, SOD2, TOR2A, MRPL52, BABAM1, ERAP2, C5orf24, DDX18, MARCHF2, CLIC4, OCIAD1, RWDD4, CAPNS1, PSMB9, REST, ABCA1, VPS29, MAP1LC3A, MARCKS, VASH1, ORMDL2, RPL11, NOTCH2, RNH1, RBM15B, EI24, OXA1L, TIMM17A, TPRKB, YWHAE, S100A9, JMY, CYRIA, CEP63, UBC, PSMC3, ARL4A, NDUFS3, PPHLN1, CEBPG, EDEM1, TMBIM1, RC3H2, ABI1, COX14, EEIG2, CYB561D2, MEF2A, COMMD8, CTSL, MTCH2, SLC25A33, ATP6AP2, BCL7B, PRCP, SAP18, PCBD1, GLIPR2, NIBAN1, CNN2, GIMAP5, HDGF, ZNF641, ATP6V1H, TMUB2, SEC62, IRAK3, MS4A4A, DPYSL2, SLAMF1, PPP1R11, DNAJC1, EIF4EBP1, DAD1, SERBP1, CRK, CORO1A, ACTG1, PPP1R7, TPP1, VMO1, MIIP, POLD4, ZBTB24, MAPK6, ARHGEF10L, GSDMD, LGALS3, PTPRC, HLA-DPA1, DYNC1LI1, PLAC8, GLRX3, REEP3, KIF5B, HCST, LAMP2, THUMPD1, APLP2, RIPK2, SSR2, RPS3, CYB5R3, TRIM26, MIEN1, ARFRP1, RPS16, TMEM60, ABL2, SH3BGRL, CAPG, SNAP23, TCF4, KIF22, WIPF2, TNPO1, PPIA, MCMBP, ATP5F1A, RSL24D1, CAP1, RAC1, YBX3, NDUFA2, ERP44, CD3D, C9orf72, COP1, UBE2J1, SMS, ALDH2, PPDPF, DNAJA1, MCTS1, UCHL3, NCOR2, ZEB2, UFC1, SDC2, MRPL12, PCMT1, CDKN1A, F13A1, CTNND1, RBBP8, DHRSX, IFI44, EIF4A1, CHRAC1, MYOF, BLOC1S2, GNA13, BAX, TCF7L2, TMEM208, APOL1, RPSA, SOAT1, ATRX, FAM110A, PMAIP1, GABARAPL2, ALOX5AP, CAMTA1, SLC30A1, QPCT, UBXN6, C1orf35, DNAJC4, ATG5, EEF1D, PSMC1, SERINC3, GET3, RPL27A, KMT2E, FBXO33, IVNS1ABP, CIAO2A, ATXN7L3B, TNFAIP2, SLC2A6, TFRC, HDAC10, UBE2L6, RPS13, FNBP4, ATP2B1, TMT1A, SFT2D2, PRELID1, COPA, POLR2I, MRPL22, EIF4A3, LRPAP1, YWHAQ, SLAMF8, CLCN3, PTGER4, DOCK4, IFNAR1, MRPL42, NAMPT, SWAP70, MTRF1L, HDAC2, SAT1, ATXN10, EIF3F, IMPDH2, MACF1, ARAF, CLEC5A, TMEM11, MRPL27, NBPF15, SEC61B, COPB1, RIN3, RBP7, GPR137B, PARL, TMEM147, AP1S2, FAM3C, B4GALT1, TAP1, NLRP3, CDA, CD2BP2, LACTB, CCL2, ADA2, UBE2D4, PIM3, GAPDH, CD55, GPAA1, THOC6, DDX21, PRNP, MT-ND2, CSF2RB, GID8, SELENOT, AHNAK, RNPEP, MTHFS, COA1, RASSF4, SLC7A11, B4GALT5, MTMR11, SOS1, SNRPF, RPA3, ARID4B, NCBP2AS2, S1PR4, SDC4, MAPK8, WASF2, MAPKAPK3, MALSU1, MGST1, PIP5K1C, SLC8A1, TMED7, SSBP3, SNX8, ANXA7, MPEG1, EPN1, LYSMD2, SH2B2, SH3BP5, CREBL2, CYB561A3, JMJD6, LILRA6, KCNMB1, FUBP1, IDH2, PSAP, GNPAT, ELAVL1, CYTH4, HDLBP, PGLS, NDUFB10, RER1, CCT2, EEF2, CXXC5, TMED9, ATP5MK, FAM91A1, AFF4, RPS6KB2, EXOSC1, VPS35, GSTP1, RHOG, GAA, COPS7A, UBE2D3, PCGF5, TXN, TIPRL, GYG1, HNRNPC, H2AC18, PTEN, CDV3, NDUFB9, RPL19, MTHFD2L, RBM3, ANXA1, RGS2, CD58, BDP1, PRDM1, RPL9, RGS1, RPL24, LY6E, TCP1, ZNF672, MFF, SQSTM1, CKS2, EIF2S2, YWHAB, MAML2, SLAMF7, RNF130, ANAPC13, OSTF1, SSU72, UBAC2, MT1E, FAM120AOS, BTG3, PEF1, SNRPB, CARD16, HLA-E, APRT, PID1, TARS1, NDUFV1, PEBP1, CSK, BICD2, RPL29, KAT5, CORO1B, FBXL3, PLAAT4, IRF1, MAFG, SLC25A5, PTRHD1, DNAJC8, HMGCL, ZNF106, FOXN3, PSMA4, RPL31, POMP, TDG, FIS1, MOB1A, TIMP1, SCLT1, MED10, FGL2, SRSF5, NOL7, NDUFA11, CD86, ZCCHC17, RPL7, CFP, AP1M1, WAPL, MSN, GALNT1, KMT2C, EGLN2, NICOL1, CD68, P2RX7, PPIF, UBE2N, AP2M1, RILP, CHLSN, RALB, RPL35A, FAM120A, PCBP1, TCIRG1, TBXAS1, TPT1, SOCS4, WDFY1, TSPYL1, HPSE, ARHGEF40, RAB3GAP1, LMAN2, TRAF7, ARPC1A, CHD9, PTPRE, ADO, LYSET, CD274, TBC1D10A, NARS1, MPDU1, AK2, HLA-F, RALA, ZFP36, GNA12, ATOX1, NDUFAF2, CAPN2, RAB31, SYK, PSMC5, F8A1, RCOR1, GNAI3, PSTPIP2, CHST7, HMGN3, TNFRSF14, KIN, SELPLG, NAA50, NRIP3, SERPINB9, ATP6AP1, POLDIP2, DYNLL1, SPRED1, ATP2C1, CDIP1, RALY, SLC25A37, SERPINB6, PTPRCAP, PTGIR, EPC2, SRSF6, ILF3, ITGA4, TMEM176A, RAB4A, AIMP1, LDLRAD4, SCAF4, LMO4, RP2, TM9SF4, HSD17B10, CHD4, DDIT3, C3, SUSD6, GLS, SNRPB2, RPL35, ARL4C, MAP3K4, VCAN, TUBA1B, RPS15A, JTB, PYCARD, OSBPL8, CYTH1, JAK2, JARID2, ATG16L2, PTMA, IFT25, UBE2K, ABHD12, ANPEP, PIM2, C1orf122, NRP1, NRP2, TRIAP1, EIF3L, RPS12, MYL12B, TMEM183A, TRAM1, NRGN, TGFB1, WDR11, ICAM2, PKN1, TMEM9B, CPVL, SPI1, GOSR2, SEMA4D, EMC7, PHACTR1, S100A6, OTUD5, NSMAF, IDO1, ATP5MC3, OGFRL1, RPS23, WNK1, RAB9A, PRXL2C, SERPINA1, RSU1, TMC6, ATP6V0D1, CHORDC1, EHD4, ADCY7, ADI1, FOS, ANKRD22, PRR13, ACAA1, PHB2, RPL30, RAP2C, NFKBID, GLIS3, TDP2, VAMP3, SPART, USP12, AAMP, GSN, RALGDS, ANAPC11, ALCAM, A1BG, ZZEF1, AP3D1, CASP4, GBP3, ARNT2, ACOT9, UBL7, CCDC43, TAOK3, NIFK, MYO9B, SMIM15, THAP2, DLGAP4, IQGAP1, CYB5A, FYTTD1, RAB10, NOC2L, STX11, RLIM, HAPLN3, PPM1N, MORF4L2, NRBP1, COXFA4, IL6, INTS10, SELL, DECR1, OTUD1, RBM42, UBB, PHF5A, C1GALT1, COX6A1, ITGB1, ARF1, DRAP1, ESD, HNRNPH3, SLC27A3, TLN1, C1QBP, RECQL, UBN1, CLEC7A, TUFM, ACAA2, ATP1B3, DNPEP, ATP5ME, RBM8A, PDXDC1, RRAGC, RPL15, DOCK8, NAGK, FIBP, MS4A6A, TAPBP, VAMP7, HSPB1, ARPC4, IGFBP7, CBX6, C3AR1, DYNLT1, TNFAIP3, PITPNA, PTPN1, LRRC8C, KANK1, PRRC2A, GGNBP2, BID, NUCB1, SLIRP, XRCC6, H2AJ, LITAF, AIF1, DNMT1, PSMD7, ATP5PD, RNPS1, PYURF, SKP1, RAD23A, LFNG, CD14, MRPL11, C1orf21, C19orf38, DENND6B, RPL36, NDUFA8, TNFRSF12A, CHCHD2, DAPK1, KIF13A, RPS20, ARPC2, ACTR2, SQOR, BANF1, CSF1R, RAB20, TM9SF2, EEF1B2, GNLY, NR4A3, RPS4X, ST3GAL5, MPHOSPH6, PDCD5, RRP7A, TMEM50A, ZFP36L1, NIPSNAP3A, GNGT2, PMF1, NAXE, KPNB1, MRPS14, RDX, TSC2, MYO1G, PTP4A2, RAB5C, BUD31, TNFSF13B, MPP1, HNMT, MED8, WDFY2, SGTA, ZBTB7A, TBC1D1, DESI1, RHOA, SGTB, DCUN1D1, LSP1, MICU2, PSMA3, RNF149, PPM1F, ACSL1, ZNF428, NEDD8, LILRA3, TMEM150B, USP15, ST3GAL1, LY86, BCAT1, SLC39A8, SMG1, ACP5, ATG12, TNFRSF10B, PPP1CC, MZT2B, RPS29, IL13RA1, HNRNPF, MMP14, RPL26, EBI3, CXCL8, FKBP1A, SNX20, RAB5A, TRIP4, AOAH, EMC8, LYN, RPL22, MT-ND5, IFITM2, HIVEP3, GNPDA1, DEK, LGALS2, XPO6, IL3RA, ELOF1, APOL6, BLVRB, MTCH1, PARVB, DNAJC5, SLC25A39, TMOD3, KCNAB2, RPS25, SP1, IDH3B, NTAN1, NOL4L, GBP2, TADA3, PGD, TOLLIP, NECAP2, DRAM1, IFI6, RPN1, CSNK2B, KRAS, RNF166, SLFN11, CETN2, TMBIM6, SECTM1, NHP2, NUDT4, NDUFA1, RAB5IF, ARPC3, PSMD6, TRAPPC4, ARPC5L, TMX1, ATG3, SYNGR2, ITGA5, CCDC88A, RPLP0, KDM6B, HLA-B, PGAM1, CCDC28A, PSMF1, TREM1, TAGAP, SRC, MCTP1, MBNL1, ARMCX3, HLA-DQA2, DAPP1, SEPTIN9, GABARAP, CBL, UQCC5, DAP3, RASGEF1B, PLCB2, RPS6KA3, EWSR1, CRIP1, MGAT1, HLA-A, GBP5, SSNA1, NDUFS2, TYROBP, EIF3K, INSIG1, COQ2, COX7B, USF3, TPGS1, CALHM6, APOL2, PLD1, KPNA4, SYF2, CEP15, ASB8, CALM2, CHMP3, SLC2A3, TWF2, SNRPD1, RPS15, NDUFA6, PPA1, FABP5, DDAH2, CRELD2, XIAP, ZMIZ1, CD300C, HLA-DRB1, TIMM13, CLDND1, RPL4, LGALS9, TPM3, PRDX1, GLIPR1, USB1, UXS1, LSM1, SSR3, TMSB4X, KLF6, EREG, SIVA1, M6PR, CALR, DYNLRB1, MAPRE1, ANXA2, ADISSP, SPG21, COMMD6, C6orf120, PLD3, LAT, FMC1-LUC7L2, TMEM51, LEPROT, UBP1, SMIM14, G3BP2, METAP2, SNAPC5, RBMS1, ITM2B, PANK2, MAZ, PSMA1, SERPINB1, TM2D3, NDUFAB1, LIPA, ATP6V0E1, GLUD1, ABI3, NRBF2, SNRPG, MFSD12, CUL1, CCDC50, TXNL1, CD84, ADA, LENG1, RPL13A, LDHA, ASPH, H2AC6, RFTN1, NDUFB4, VAPA, HIGD2A, ARF4, NDUFA3, EDF1, G3BP1, PITPNB, TXNDC12, PDE4DIP, ERH, CDK4, SNX2, ICE1, DNAJC7, NDUFV3, CMTM6, ACAT1, RNF41, TOB2, ENSA, YBX1, PTGER2, ATF5, SORL1, MET, CKAP4, EML4, RPS10, RNASET2, EIF2B5, OAZ2, EMP3, COQ10B, TIFA, DYNC1H1, RBM47, PSME2, SMCO4, ANXA5, ELK3, CNTRL, TMEM141, SLC20A1, AURKAIP1, TMX2, NUCLEOLIN, SNAP29, BRI3, RAP1B, TXNDC15, NCOA3, EIF1, GRB2, ARRDC2, PDCD6, KYNU, HLA-DMA, ARID2, NANS, SEMA4A, DAZAP1, AAK1, MTMR10, FCN1, IL1B, NBN, SPAG9, HNRNPA1, RPL6, PPM1G, SZRD1, CHCHD3, RAB18, MKKS, CD53, SSB, TRIM13, N4BP2L1, EIF3H, LARS1, NKG7, METRNL, CTSZ, OPTN, CYB5R1, NFE2L2, HNRNPA3, CD59, CASP1, SRSF3, S100A4, BCAP31, SERTAD1, SPNS1, EIF3E, HES1, RPL14, COX20, PABPC1, PLEK, PYM1, BAZ1A, SH2B3, PSMD8, PTPN2, PRMT1, PABPC4, RCBTB2, TMEM179B, SERTAD2, NADK, ETV6, ADPRS, FBXO6, PCM1, PET100, IL7R, PTGES3, PRKDC, C6orf89, ERICH1, MCOLN1, PMVK, NR4A1, RHOQ, CEBPZ, MYL12A, PFN1, CAMK1D, GPR108, UQCRFS1, ARHGAP25, LSM3, ARPC1B, NEDD9, LILRA2, XBP1, PTBP3, NAAA, COX7A2L, CSTB, POLE3, EIF3D, ANP32B, PPP1R14B, ROMO1, ATP5MF, PDIA3, PBDC1, UBA52, PPT1, YWHAZ, MAPKAP1, CRTAP, MDM2, MAGT1, HACD4, STARD4, IL4I1, PSMA7, RPL36A, SCP2, CAT, MAP3K13, MORF4L1, ENY2, FKBP2, ZNF277, TIPE2, RELT, SPATS2L, PIGH, ITGB2, EP300, PPIB, CD83, GBP1, LAPTM4A, PITPNM1, CCL4, CMC2, PCMTD1, GNB1, RPL5, MYDGF, TRAF1, KCNN4, SLC3A2, RAB8A, SERP1, CD302, PSPC1, PCNP, CCNC, RAB7A, RPL38, ADGRE2, RNF213, GBP4, VMA22, FAM241A, SLC25A13, BRD9, GPX1, UBE2E1, BLVRA, RNF114, LST1, WAS, ITSN2, HADHB, ASMTL, EIF4EBP2, ATP13A3, SDF2L1, LUC7L3, PSENEN, ZNF710, CYBA, COX6C, PDIA6, PSMB3, MAN2B1, PIP4K2A, DAB2, NOB1, CHM, ZNF467, RPL10A, NCF2, LPXN, RPL13, DOCK2, PSMD13, ARHGAP15, RPS21, ALAS1, RPS9, SARAF, CTBP2, FNIP2, NT5C, VPS4A, BCKDK, TNF, TTC17, AHR, ESF1, NCOR1, RPL23, SDHB, RUNX3, SRD5A1, MPC1, SLC25A19, DHPS, EIF3J, ALDOA, DLD, GPR68, RNF145, STOML2, TNIP3, NBPF9, LSM2, SEC11C, FUCA2, UBA6, S100A11, ATP5MC1, SLC25A6, AGTRAP, NUMB, CHMP1B, MIDN, NUBP2, ISG20, MRPS18B, MARCHF5, UNC93B1, ASCL2, SNX10, RGS10, TOR4A, MANF, RAPGEF2, ISOC1, SMDT1, RPL41, LACC1, MED30, HNRNPA0, VPS51, ZNF207, TUBB6, LAP3, MTPN, SAMD9L, NXF1, CCL20, STARD3NL, SH3GL1, HNRNPM, HLA-DRA, PHLDA1, DNAJB11, DNPH1, CREG1, TBCB, RAB22A, SLC43A2, FCGRT, RHOF, KIAA0513, PSME1, SFPQ, BMF, RAN, TUBA1A, LSM12, IPO7, KMO, IER3, ETNK1, SNN, NOP53, PLEC, DBNL, PNN, AP2A1, RPL3, IRF2BPL, SPEN, CYCS, PDE7A, RBX1, CYP1B1, YIF1A, LTA4H, RPL18A, SLC66A3, GSAP, PNPLA2, ADM, ETF1, EMC2, LAT2, NMI, CFAP410, PKM, SPCS2, MAP4, SGPL1, CPNE1, RPS6, RPL8, CXCL3, GDI2, NDUFC2, HSF1, SLC25A24, TFG, ADIPOR1, HEBP1, UTRN, YWHAG, ACTB, ZNF385A, HSCB, PRAM1, GCH1, PNISR, DYNLT3, SRI, GART, UBA2, HSPH1, MLX, TMEM123, CTNNBIP1, CPPED1, PBRM1, MAP2K3, FAR1, NUDT3, CNDP2, KLHDC3, SPN, DNAJB6, RPS27L, DBI, CXCL2, RGS19, ARL6IP4, HMGA1, NENF, TNIP2, ANXA4, TMEM14C, CD44, HLA-DQB1, CFLAR, MTHFD2, MARCHF1, PTGS2, CFL1, CALM3, COMMD4, VASP, RABGGTB, CSTA, HNRNPK, AP3S1, FBL, NDUFA12, SEC11A, RAB32, RSL1D1, ADAM15, LAMTOR5, LYPLA1, BTK, CNIH4, CSF2RA, GHITM, ITGB1BP1, MRPS26, FAM162A, RTL8C, MS4A7, PLEKHF2, INHBA, PIK3R5, STK24, RPS19, PTDSS1, COMT, MEAF6, IL1A, SVBP, RAP2B, CBR1, SNRPE, AKR1A1, C1orf162, RHOC, TOMM5, RBCK1, DUSP2, MEF2C, GGCX, TOMM22, CD74, ANXA11, CORO7, ATF3, SEC14L1, ECHS1, ERGIC3, MGAT2, SMAD2, CMPK2, ANAPC16, RPL7A, ARID5A, STARD7, ARHGAP21, RNF5, FGD2, MSC, CLEC4A, ARPP19, SET, SKA2, STOM, PARP14, IL15, HSPA9, STK26, RPS24, PTPN18, MMP19, HSBP1, HSPA8, TPPP3, SAFB2, VRK2, HS3ST3B1, MLEC, RGCC, S100A8, LILRA5, FRG1, ATP6V1D, SAMHD1, PILRA, POU2F2, SYNCRIP, PAPSS2, CARD19, TTC1, FCER1G, SSBP4, OAZ1, EEA1, NAPA, TMEM230, PTS, SNRPD3, GPR183, MACROH2A1, FCGR2A, MFSD1, BRD7, TIMM44, IFNGR2, HNRNPDL, PDSS1, THG1L, SIPA1L1, C5orf15, ARL5B, DERA, ST3GAL6, RBM17, SNX5, PPP2R3C, PIAS1, PAPSS1, LRRFIP2, EIF1B, CD300E, GRK2, CKS1B, MBD2, APEX1, MT-CO1, TSC22D1, FFAR2, MAPK1, LRCH4, BATF2, IL10RA, FXR1, SAMSN1, PCID2, SEC13, SSBP1, PSMG2, NFKBIA, PPP2CA, NFU1, YTHDF1, MGLL, BTF3, ILF2, AKR7A2, NDUFB5, RPL21, COXFA4L3, NRAS, CD4, STAT4, PEX16, ARL6IP5, PRDX4, MAP2K7, KCNJ2, CLEC12A, COTL1, SERPINB2, VPS26C, RBBP6, DENND10, NEU1, NAA10, TLNRD1, KIDINS220, RPS8, HIGD1A, TMSB10, PSMB2, HES4, EFHD2, CHCHD10, DNM1L, NAT9, GADD45B, SEC61A1, CTNNA1, ANKLE2, RTCB, ORAI2, COX5B, TMEM59, CLTA, MARCHF7, SELENOS, MYH9, IFIT2, MDH2, MRPS35, MRPL41, CLTB, PPP2R5C, MYCBP2, FUOM, MESD, KLF13, RPS7, PURB, CTSS, RAB1A, HPS1, CORO1C, MYD88, ADAP1, DNASE2, CANX, ZFYVE16, TMEM70, RPL18, HLA-C, TJP2, GNG10, IL6R, LONRF1, ANKRD10, IFI30, CD47, CEP135, MAPRE2, VMA21, FBXL12, TNFSF14, TRA2B, BORCS7, ADRM1, FLNA, PHLDA2, C8orf33, PPP1CA, ACTR1A, EIF1AD, SRSF9, VAMP8, ZDHHC1, GUSB, E2F4, COX6B1, RPN2, PDE4B, MMP24OS, RFFL, TMEM14B, LAPTM5, WSB1, SMIM30, HIF1A, PDCL3, BATF, AUP1, CDK5RAP3, RPS2, HNRNPR, BASP1, COPE, PSMB8, ADSS2, ANKRD28, TAGLN2, SGK1, ARHGAP31, GNA15, JAZF1, GOLT1B, TNFAIP8, GNAI2, OASL, PTTG1IP, LILRB2, BUD23, PARK7, ZNF581, RPL28, DNAJC15, ARL8B, UBE2Q2, TSG101, HLA-DPB1, B2M, RASSF5, TTYH3, IRF8, KPNA6, ZFAND5, NUTF2, S100A12, DDIT4, PNPLA6, GRN, SIGLEC14, CAPZA2, SUPT4H1, PDCD10, CTSC, ATP5MC2, RAB24, DPP7, PRELID3B, RPA2, CREB3, STING1, ID2, CCDC32, SMIM12, COX16, TNFAIP6, RPS3A, COX17, SPINT2, PSMB6, ELOB, NOAZFP, MRPL54, GPX4, CSTF2T, RBPJ, JUNB, LYRM1, CREM, MRPL23, IL10RB, ETHE1, RAB4B, RASGRP2, SH3KBP1, STX4, P2RX4, KTN1, UFM1, ATP5F1B, QSOX1, DUSP3, CD48, GTF2A2, CDC42EP3, RPLP2, PDLIM5, RPL12, ODC1, EIF3A, PLAUR, NFKB1, CNPY3, TATDN1, RPS5, TRAPPC6A, WARS1, CLINT1, DUSP22, BZW2, TIPARP, NCF4, SNX3, HLA-DMB, SPOP, PLA2G7, BCL3, AKIRIN2, NKIRAS2, PRKCB, OSTC, NINJ1, STMP1, BBLN, LILRB1, STAT6, CD52, FGR, ATP5MG, KDM1B, NPC2, ATP6V1E1, GLOD4, VDAC2, MCFD2, UBE2I, CNEP1R1, SEC61G, ANO6, POLR1D, H3-3A, CLEC2B, ENO1, MCRS1, UBE2A, UQCRH, MYO5A, AHCY, APOBEC3C, ZMAT2, PSMB7, RAB35, GCA, AQP9, RIN2, LMNA, GCLM, SLC11A1, TAF10, GGCT, YIPF4, MT-ND4L, IFNAR2, RAPGEF1, CYBC1, UTP23, GPR35, PRPF40A, RNF144B, SUGT1, CTSH, GSTK1, KCNQ1, EIF6, TRIM14, MALT1, LY96, ATP1A1, SUCLG1, NELFE, TUSC2, RPS27, ADPGK, CXCL16, SDHAF2, AMD1, STRAP, COMMD9, C15orf40, KCTD12, SHMT2, CDK5RAP2, ETV7, PCBP2, SLCO3A1, SIGLEC10, CLEC4E, TNFSF10, TP53BP2, ARF5, HAVCR2, TMEM176B, TRIM69, TMEM120B, ATP6V1B2, HSP90B1, RPS14, DPM1, EIF3I, G0S2, SLC31A2, CHST15, NAA38, SH3BP2, ERGIC1, BNIP3L, CD40, PPP2R1A, GSK3B, CFD, NDUFS7, SS18L2, MRPL15, BTG2, CACYBP, NECTIN2, PSMA6, TPI1, COX5A, SUB1, DENND1C, RFLNB, GLA, TYMP, RABEP1, FAAP20, SLC1A3, SELENOK, MED21, APP, NDUFS6, TAF9, SAR1A, CTSB, DUSP4, LIMK2, CS, TPM4, RB1CC1, TOMM7, TRAFD1, HAUS2, GK, TNFRSF18, RPIA, CHMP4A, RPL26L1, GPR65, GNAS, PSMB10, FPR1, EIF5A, SBF2, MRPS6, EIF4E2, ACOD1, NDUFS4, VPS28, GRINA, FAM50A, PELI1, PLK3, MT-CO3, CLN8, HNRNPU, NFKBIE, SDSL, PDHB, LARP1, MKRN1, TANK, PDCD6IP, ABHD14B, RPL37A
Column: 41467_2022_30893_MOESM14_ESM.xlsx-HLA-DQA2-Genes
Caption: QTLs, we observed an interaction between genotype and stimulation condition (Fig. 4a, Supplementary Data **11**)  Supplementary Data 11

Genes (12): RPL21, SLAMF7, ADA, NDUFB5, GCH1, NAAA, CD14, MRPL33, LYN, H3-3A, TUT7, PELI1
Column: 41467_2022_30893_MOESM14_ESM.xlsx-LGALS9-Genes
Caption: QTLs, we observed an interaction between genotype and stimulation condition (Fig. 4a, Supplementary Data **11**)  Supplementary Data 11

Genes (115): SLC25A6, GLUL, CAST, AIF1, DNTTIP1, CLEC4A, APOBEC3A, CXCL5, LRRC25, TNIP3, MYOF, SIGLEC10, SNRPD2, SVIL, ADA, TYMP, LST1, LILRA5, MAPKAPK3, DNAJC1, LYN, LYST, TMEM176B, FCGR1A, COX17, MYO1F, TIMP1, ACTG1, IL13RA1, SCARB2, CMTM6, GRB2, NAAA, LGALS1, COTL1, IFITM2, PLAUR, SLC25A19, PPM1N, HLA-B, LILRA3, NECTIN2, CAPG, SLAMF7, ACTB, CLIC1, PIK3AP1, UCP2, RPLP0, OAZ1, VMO1, DCAF7, CYTH4, MT1E, MYL6, S100A4, DUSP3, SLC39A8, CFD, C5AR1, USB1, BLOC1S1, CALM3, NFE2L1, XRCC6, RGL4, TNFSF13B, SH3BP2, CALM1, PAG1, LILRB4, B2M, PLXNC1, RHOC, IQSEC1, GNS, FAM120AOS, HMGXB4, MESD, CHCHD10, SAT1, MS4A7, CD52, EHD1, ACTN4, CD47, SMPDL3A, RNF13, HAVCR2, FTH1, LILRB2, UBAC1, JPT1, MYO1G, LTBR, STXBP2, FCGR3A, S100A6, LILRB1, ADGRE1, PTAFR, FPR2, PABPC1, AHR, CXCL16, S100A9, H2AZ1, GABARAPL1, LGALS2, ATF5, IL1RN, FLNA, ATP6V0E1, FCER1G, SAMSN1
Column: 41467_2022_30893_MOESM14_ESM.xlsx-LILRA3-Genes
Caption: QTLs, we observed an interaction between genotype and stimulation condition (Fig. 4a, Supplementary Data **11**)  Supplementary Data 11

Genes (37): ARPC5, ENY2, PET100, SPAG9, ZC3H15, WSB1, ZFP36, ANP32B, NFE2L1, IGSF6, IER2, OAS3, IFIT2, COTL1, LILRB2, LMNA, ABRACL, IFITM3, MAZ, ARAP2, PCGF5, IFITM2, MS4A7, CXCL8, HLA-E, JTB, CYB561A3, STAG2, LY6E, PRR13, SH3BGRL3, AHNAK, HNRNPH1, SP110, NCF4, GBP5, GALNT1
Column: 41467_2022_30893_MOESM14_ESM.xlsx-MAP3K7CL-Genes
Caption: QTLs, we observed an interaction between genotype and stimulation condition (Fig. 4a, Supplementary Data **11**)  Supplementary Data 11

Genes (516): SEC61B, ETV6, GBP1, FCER1G, RICTOR, RNF213, BASP1, NBPF10, PTAFR, PTPN12, BRK1, VDAC2, GABARAPL2, SERINC1, ACTN1, SELENOS, ATP5MJ, GPR183, PLEKHO2, LSM14A, TMEM41B, NAMPT, GLIPR1, PCBP1, SDC4, IQGAP1, LYPD3, PPP2CA, MAP3K8, RBCK1, PPP4R3B, NMI, POLR2L, RHOH, DBI, UBL5, UBE2K, SPI1, PLK3, GID8, XRN1, ATP5F1D, BLVRB, ANKRD11, PRPF40A, TAB2, TAF1D, ITGAX, EFHD2, GBP2, PML, HADHA, SERBP1, RAC1, PIK3CB, FCGR3A, RBM27, MYO9B, HSP90B1, CD300E, NCS1, CNBP, COX7A2, CYTIP, IFI44L, CYRIA, CTNNB1, SERPINB8, LEPROT, STK24, TPD52L2, CAP1, COPE, TNPO1, TCF7L2, FAM177A1, CXCL3, PPP1R18, CCNI, RAB5IF, CCR1, S100A10, BCAT1, DNAJB6, SLC2A3, SH3BP5, ARFGAP3, GPX1, PFN1, ALOX5AP, CDC50A, PDE4B, TP53INP2, ATP2B1, TGFB1, CRIP1, HK2, SERPINB2, MXD1, NT5C, WDR11, AHNAK, DYNC1I2, KDM5A, S100A6, JOSD1, BTG1, RPL35A, SZRD1, MT-CO3, MAP3K20, RGCC, MANF, PGK1, ATP1B3, SPCS3, THEMIS2, ELK3, CXCL8, DSE, CARD16, NAA38, NAP1L1, SLC36A4, PRELID1, TAP1, STAT4, FOXO3, BNIP3L, MS4A7, EHD1, SLC30A4-AS1, CD82, MORF4L1, CHMP2A, UFM1, MYDGF, PABPN1, TPP1, MARCKSL1, EIF4G2, MAP3K7CL, CFL1, ARL4C, UQCRH, ATP6V1G1, CYBB, TMEM123, JAK1, MYADM, MAPKAPK2, PRXL2C, CD99, PLEK, SERPINB9, PSMA4, BAZ1A, PLAC8, RPS19, HES4, PPP4C, SH3BGRL3, HMGA1, CD53, RPS12, TAF13, ZEB2, PTMA, SFT2D1, KLF6, CD63, LASP1, TCEA1, YWHAG, PMEPA1, WNK1, IL10RA, MMP14, SH2B3, TLR2, DCUN1D1, RBM3, PTRHD1, ADA2, FNDC3B, SP100, CCDC88A, UBXN4, REEP3, CD59, COX8A, CSTB, RAB7A, GAPT, SVBP, RAB31, FNDC3A, ACSL1, EMILIN2, SLIRP, CD37, PTGS2, PLAUR, PRKAG2, SPAG9, SSH2, UBC, PDLIM7, NUS1, VOPP1, RPN2, RHOQ, SAT1, OAZ1, MCUB, IL6R, CD300C, SLC44A1, UBE2L6, ADSS2, EMD, IFI44, IL10, RPL28, ISG15, CYP1B1, IFI6, KIF1B, LYZ, DDX60L, PDIA6, MAP1LC3B, CST3, CD74, C9orf72, GUK1, HCST, TPM4, SSB, IFITM3, REST, ETV3, DUSP6, XAF1, COXFA4L3, DAB2, FKBP1A, SRI, CCNY, MT-ND4, U2SURP, WSB1, STK40, YWHAB, MTPN, SDF2L1, SERF2, PFDN2, MMP19, TXNIP, EIF2S2, COX14, ZNF281, PDCD2, IL6, ANO6, SH3BP2, TRIP12, SOD2, PDIA3, NPM1, OXSR1, EIF2AK2, NOTCH2, SURF4, RGS19, CCL7, S100A8, VAMP3, DDX17, ACOD1, ZFP36, WTAP, TMEM70, CRK, RPS13, NAB1, SETD5, CSGALNACT2, PPIB, NBN, ATOSB, HIPK2, SRC, PPP1R15B, GOLT1B, MAPKAPK3, QSOX1, TNFAIP6, MAP2K3, FCAR, MARCHF6, SNX10, MAPK6, PTGER2, MTHFD2, C1orf122, LAP3, JARID2, RPL9, UBA1, VCAN, BTG3, ARAP2, TAOK1, COX7B, OAS3, ITGB8, RBPJ, UFD1, PHLDA2, DESI1, PDE7A, RASSF5, EREG, ZNF207, SLC30A1, SLAMF7, WARS1, KRT10, TOM1, HLA-E, EIF1B, UBR4, ADIPOR1, TYROBP, ATP13A3, HSPA13, FNIP2, ZMIZ1, IRF1, MT-CO1, ARHGDIA, MAFB, VDR, EIF3A, CHP1, HERC5, MPZL1, MX1, RB1CC1, SGPL1, MT-ND1, IFIT2, RNF181, LGALS1, RHEB, TPT1, SMPDL3A, CLEC4A, ID2, TRIM38, SEPTIN7, RPL29, CXCL1, UBAP1, ARL6IP1, FKBP2, SARAF, RALBP1, EAF1, NBPF15, RPLP1, PTGER4, PELI1, RPS8, DNAJC3, NOP10, PLEKHJ1, RNF7, IFI27L2, LYN, MOB1A, VMA21, GADD45B, MAP7D1, RBM39, ZNF655, U2AF1, S100A9, POU2F2, CASP5, EFR3A, SSR4, TREM1, SCAND1, GABARAP, ITGAV, S100A4, CLDND1, ST3GAL6, ATP6V0B, RALA, S100A12, ISG20, GNG2, PTPRE, CYB5R3, LILRB2, ASAP1, KDELR2, TNIP1, TMSB10, CCL2, RPL22L1, COTL1, GHITM, CPD, HNRNPH1, RPS6KA3, SH3KBP1, BUD31, ARPP19, RBM12, DUT, DUSP2, RNF11, CYRIB, ABL2, NOP53, FAM91A1, RPSA, SLC39A8, GCH1, POLR2E, HSPA5, PDE4DIP, LGALS3, C5AR1, AMPD3, EIF3M, ETHE1, HCAR3, RPL19, PILRA, NAA50, ATP6V1D, IL1R1, RBM23, OASL, RPS11, BIRC2, DYNLL1, MT2A, EXOC5, SYNGR2, MYL6, SLC25A5, RAB13, ANXA7, PABPC1, CNPY2, EIF4EBP1, MTSS1, NDUFB2, MSN, ZBTB7A, TMEM167A, ATXN1, PHLDA1, TSC22D1, IRF7, PURB, ATF5, TRAM1, LY96, BCL2A1, TOLLIP, LY6E, GPX4, RNPEPL1, NENF, GSTP1, NRIP3, BLOC1S2, RPS21, TLN1, MTMR9, KCNJ2, CIRBP, SEC61G, ABCA1, YWHAZ, ARF6, CMPK2, SRGN, THBS1, MX2, MYL12A, AP1S2, RPS28, RHBDD2, CD69, NOL7, IFI35, PMAIP1, CANX, GLRX3, RNF168, FNIP1, CD93, OGA, DUSP4, SOAT1, LCP2, TM9SF3
Column: 41467_2022_30893_MOESM14_ESM.xlsx-NDUFA12-Genes
Caption: QTLs, we observed an interaction between genotype and stimulation condition (Fig. 4a, Supplementary Data **11**)  Supplementary Data 11

Genes (112): NOP10, MRPL20, HNRNPA2B1, EDN1, NR3C1, DPYSL2, RPL28, PLEK, NUMB, CCR1, COA8, H3-3B, COX20, DDX21, RPS28, COX16, RPL41, PIM3, TPT1, SARAF, RPS29, IL10RA, PRELID1, RGCC, GLRX3, PDCD5, ASAP1, PLIN3, SERPINB2, CSTB, COPRS, PTPMT1, MTHFD2, MYDGF, YBX3, VMA21, C9orf78, CALU, AKIRIN2, TMEM70, CLEC12A, MRPL14, GALNT6, TSPAN33, RXRA, ANXA1, ATF3, RPS27, INHBA, GPR137B, CSNK2A1, UFM1, ACSL5, ATP6V1B2, RPL12, RAD23A, DUSP6, CIAO2B, TMED5, IL32, PSMA7, RAB5IF, RPL10, UQCRQ, CNPY3, GUK1, EFHD2, ADAM17, PFDN2, DDIT3, RPLP2, RPLP1, SDC4, SMS, UXT, OST4, TMEM258, CDV3, GXYLT1, RPL27A, GANAB, TGFB1, TNFSF15, COX17, XIAP, DYNLL1, CD99, CD300E, ARFGAP3, RPS21, CHCHD2, AP2B1, MSC, RPS8, PNP, HCST, C5AR1, RPL22L1, PTGER2, TMSB10, EIF2S2, RPS19BP1, GNG5, ACTB, FAU, UBE4B, RPS12, UBA52, RPS20, RPL35, ELOC, RPS2
Column: 41467_2022_30893_MOESM14_ESM.xlsx-NMB-Genes
Caption: QTLs, we observed an interaction between genotype and stimulation condition (Fig. 4a, Supplementary Data **11**)  Supplementary Data 11

Genes (19): MGST1, SLC7A11, GNA13, CLEC2B, GPR183, PTP4A2, TPM4, AHNAK, CD63, TXN, POMP, INSIG1, JARID2, PNP, APLP2, FOS, CLEC5A, ITGAX, EIF2S2
Column: 41467_2022_30893_MOESM14_ESM.xlsx-PGD-Genes
Caption: QTLs, we observed an interaction between genotype and stimulation condition (Fig. 4a, Supplementary Data **11**)  Supplementary Data 11

Genes (9): IL17RA, ALAS1, CLEC5A, MRPL27, PTAFR, MAN1A2, RAPGEF1, C5AR1, TNS3
Column: 41467_2022_30893_MOESM14_ESM.xlsx-PRKCB-Genes
Caption: QTLs, we observed an interaction between genotype and stimulation condition (Fig. 4a, Supplementary Data **11**)  Supplementary Data 11

Paper: PMC9174272 (part 2 of 10)
